Paper: PMC8504051
Gene lists read by software from the paper's tables and supplementary files (Rummagene). Names were converted to human gene symbols, whatever the organism studied; row order is not kept.

Column: 40364_2021_330_MOESM6_ESM.xlsx-CellCycleCtrlOfChromosomalRep-Cell_Cycle_Control_of_Chromosomal_Replication_Inhibition
Caption: 0.57; p-value = 0.006, TGFβ (ES = 0.56; p-value = 0.014), VEGF (ES = 0.**8**)  Additional file 6
Genes (13): ORC3, CDC45, DBF4, CDC7, RGN, CDC6, ORC1, ORC2, ORC4, ORC5, CDT1, CHEK2, ORC6

Column: 40364_2021_Article_330.nxml--TP53BP2
Caption: SLC35G6PDIA4MUC4MDM2IL13RA1HDAC1ARAP3ACTB
Genes (8): ARAP3, HDAC1, MDM2, ACTB, IL13RA1, PDIA4, SLC35G6, MUC4

Column: 40364_2021_330_MOESM3_ESM.xlsx-BCR_Pathway-GENES
Caption: (BCM) complex, cytokines, somatic hypermutation, leukocyte transendothelial migration, glycoproteins, and transmembrane proteins (Supplementary Table S**5**)  Additional file 3
Genes (24): NRAS, INPPL1, GSK3B, VAV1, CD79B, VAV2, CARD11, NFKB1, CD22, LILRA5, LILRB2, PTPN6, LYN, LILRA3, LILRB1, RASGRP3, BCR, NFATC2, PPP3R2, RAC3, CD79A, MALT1, PIK3R1, GRB2

Column: 40364_2021_330_MOESM3_ESM.xlsx-TLR_PATHWAY-GENES
Caption: (BCM) complex, cytokines, somatic hypermutation, leukocyte transendothelial migration, glycoproteins, and transmembrane proteins (Supplementary Table S**5**)  Additional file 3
Genes (22): IFNA14, MAP2K6, TRAK1, CD86, TRAM1, MAP2K3, CD40, IRF3, NFKB1, TAB2, IFNAR2, IFNB1, IKBKE, MYD88, TLR6, IFNA8, IFNAR1, TICAM1, STAT1, CASP8, RIPK1, IFNA4

Column: 40364_2021_330_MOESM3_ESM.xlsx-NFKB_PATHWAY-GENES
Caption: (BCM) complex, cytokines, somatic hypermutation, leukocyte transendothelial migration, glycoproteins, and transmembrane proteins (Supplementary Table S**5**)  Additional file 3
Genes (16): ATM, RIPK1, CSNK2A3, IL1R2, PARP1, TNFRSF13C, CD40, CARD14, TAB2, MYD88, CARD11, BCL2, EDAR, NFKB1, MALT1, CFLAR

Column: 40364_2021_330_MOESM3_ESM.xlsx-LEUKOCYTE_TRANSENDOTHELIAL_MIGR-GENES
Caption: (BCM) complex, cytokines, somatic hypermutation, leukocyte transendothelial migration, glycoproteins, and transmembrane proteins (Supplementary Table S**5**)  Additional file 3
Genes (16): ITGB2, PTK2, ACTG1, MYL5, PXN, GNAI2, ACTN4, CTNNA3, MYL12A, ITGB1, RAPGEF4, VASP, ARHGAP5, AFDN, ITGAM, RHOA

Column: 40364_2021_330_MOESM3_ESM.xlsx-FAK-GENES
Caption: (BCM) complex, cytokines, somatic hypermutation, leukocyte transendothelial migration, glycoproteins, and transmembrane proteins (Supplementary Table S**5**)  Additional file 3
Genes (10): FHOD3, PTK2, DOCK1, MAP2, PAK3, WASF2, GIT1, PAK1, MYLK, CDKN2A

Column: 40364_2021_330_MOESM3_ESM.xlsx-BCM_COMPLEX-GENES
Caption: (BCM) complex, cytokines, somatic hypermutation, leukocyte transendothelial migration, glycoproteins, and transmembrane proteins (Supplementary Table S**5**)  Additional file 3
Genes (9): DLG5, CARD11, CD79A, DLG4, BCL2, DLG2, BCR, MALT1, ITK

Column: 40364_2021_330_MOESM3_ESM.xlsx-CYTOKINES-GENES
Caption: (BCM) complex, cytokines, somatic hypermutation, leukocyte transendothelial migration, glycoproteins, and transmembrane proteins (Supplementary Table S**5**)  Additional file 3
Genes (18): IL12RB2, IL1RAPL1, ILF3, IL13RA1, IL4R, IL27RA, IL1RAP, IL16, IL20RB, IL17RA, IL10, IL17REL, ILDR2, IL1R2, IL18BP, IL7R, IL10RB, IL11RA

Column: 40364_2021_330_MOESM3_ESM.xlsx-SOMATIC_HYPERMUTATION-GENES
Caption: (BCM) complex, cytokines, somatic hypermutation, leukocyte transendothelial migration, glycoproteins, and transmembrane proteins (Supplementary Table S**5**)  Additional file 3
Genes (27): BCL2, PIEZO1, MYD88, DNAH7, IGLL5, MYC, ZNF804A, CD79B, SUSD2, LRRIQ3, PIM1, TTN, MROH2B, PTPRD, OSBPL10, TCHH, RIMS2, MPEG1, LRP1B, SOCS1, TENM4, MUC16, PCLO, APC2, PTPN23, CSMD2, FAT4

Column: 40364_2021_330_MOESM3_ESM.xlsx-Glycoproteins-GENES
Caption: (BCM) complex, cytokines, somatic hypermutation, leukocyte transendothelial migration, glycoproteins, and transmembrane proteins (Supplementary Table S**5**)  Additional file 3
Genes (128): OTOG, GRM6, CACNA1S, GPR75, TPSD1, MUC5B, NRG2, TTYH3, PRSS21, COL27A1, OR2T35, CPZ, FBN3, CA4, NLGN4Y, SLC19A1, ABCA8, SEMA6B, BFAR, PTCHD3, ADGRG6, PKD1, SORCS1, ADCY5, GALNT15, SLC6A14, DCHS2, PTPRT, PCDHA8, COL14A1, SLC12A7, PTCH1, PLXNA3, COL9A3, PTPRK, AGTR2, B2M, PSG1, MUC4, VWA8, WNK1, VWF, USH2A, DPP7, MUC17, OR2T4, MATN2, ADAMTS9, NUP210, CLCA4, PTPRU, CD40, ANO2, SLC14A2, ELFN1, ITGA2, MUC16, IL12RB1, FCGBP, LAMB1, SLC22A10, ALK, OR2L3, H2BC12, NIPAL3, VN1R4, ABCA2, PRH2, MUC12, ROBO2, TMEM132A, KCNH6, SLC12A3, ERBB2, SCARF1, FAT2, MUC6, ADAMTS15, LRP5, LAMA5, OR10H1, NPR3, SLC7A14, TG, CACNA1B, SLC18A1, NALF1, C1QB, CUBN, ABCG8, ADGRG4, CATSPERD, IL13RA1, PCDHGA6, TP53, EPCIP, ABCA1, SCARF2, NAALADL1, TPO, KCNH2, CDH16, TNFRSF14, UGT3A1, NEFM, OR8B2, STAB2, FAM171A1, FAT1, LTK, BSN, CNTN5, SCN9A, GPR17, PIEZO1, HLA-DRB5, B3GNT6, TNFRSF4, VEGFC, TRAK1, GYG1, TF, FCRL5, LRP1, ADAMTS7, KCNV2, PCDHA9, FNDC1

Column: 40364_2021_330_MOESM3_ESM.xlsx-TransmembraneProteins-GENES
Caption: (BCM) complex, cytokines, somatic hypermutation, leukocyte transendothelial migration, glycoproteins, and transmembrane proteins (Supplementary Table S**5**)  Additional file 3
Genes (79): ADRA2B, KIAA0040, TNFRSF14, KCNJ15, NLGN4Y, OR2T35, CDH16, KCNV2, SPATA31C2, KIAA1549L, OR10H1, NUP210, SCN9A, NPIPB4, SLC35G6, ADGRG6, OR2T4, ADGRG4, TMEM132A, NALF1, PCDHA9, CLCA4, ARMCX4, PTPRK, ANO2, STAB2, SLC7A14, VN1R4, UGT3A1, SLC22A10, SCARF1, ROBO2, PIEZO1, OR2L3, ANTXRL, NPIPB5, GPR17, FAT1, OCSTAMP, SLC14A2, SPATA3, SEMA6B, FCRL5, KCNH6, PAQR6, GALNT15, AGTR2, TNFRSF4, PTPRT, SLC12A7, SLC6A14, OR51F1, NPR3, IL12RB1, DCHS2, TTYH3, SLC12A3, NIPAL3, B3GNT6, CATSPERD, SLC9B1, SLC35E1, PCDHGA6, ELFN1, FAT2, NPIPB11, GRM6, SLC19A1, PTPRU, GPR75, ILDR2, NRG2, OR8B2, SCARF2, PCDHA8, SORCS1, PTCHD3, FAM171A1, IL13RA1

Column: 40364_2021_330_MOESM3_ESM.xlsx-PathogenicGenes-GENES
Caption: (BCM) complex, cytokines, somatic hypermutation, leukocyte transendothelial migration, glycoproteins, and transmembrane proteins (Supplementary Table S**5**)  Additional file 3
Genes (83): FLG, USH2A, IGLL5, APC2, SLC12A3, MUC5B, OR10H1, DERL3, STARD9, TRAK1, NEB, TG, PIM1, CD79B, VWF, NANOG, ZFPM2, OR2L3, WNK2, DDX11, MUC12, LAMB1, LOXHD1, ABCA1, FAT4, SLC35G6, PTPN23, ZNF493, HOMER3, POTEG, PNPLA1, LRP1B, MUC16, ATP10B, RP1L1, BCLAF1, ROBO2, MYD88, CENPF, TP53, SLC9B1, OBSCN, CASKIN1, ZNF804A, TP53BP2, PABPC1, TTN, PRH2, SORCS1, HRNR, TECPR1, SUSD2, OSBPL10, FCRL5, RYR1, PCLO, MPEG1, VN1R4, ZNF302, SYNE3, TCHH, OR2T4, ARAP3, ERBB2, NPIPB5, CPNE3, ACTN2, ABCA8, DPP7, NSUN5, MUC4, MUC17, SLC18A1, MYLK, HNRNPC, DNAH7, PKD1, GRM6, NEFM, EP400, BICRA, FLII, CUBN

Column: 40364_2021_330_MOESM3_ESM.xlsx-Most_mutated_in_Effusion-GENES
Caption: (BCM) complex, cytokines, somatic hypermutation, leukocyte transendothelial migration, glycoproteins, and transmembrane proteins (Supplementary Table S**5**)  Additional file 3
Genes (20): ARHGAP23, KCNH2, PRSS3, DDX11, GYPB, RBM23, ARAP3, PHF2, HNRNPC, SDHA, MUC4, ATP1A4, GOLGA6L2, EVPL, MUC16, SPATA3, KIR2DS1, KRTAP9-7, SLC9B1, SLC35G6
